Paper: PMC6076252
Source: Rummagene, which extracts columns of genes from supplementary tables. Genes are given as human symbols even where the study used another organism, and not in the table's order.

Column: 41598_2018_29673_MOESM2_ESM.xlsx-Sheet1-Unnamed_9
Caption: of each orthologue (as described in the UniProt database) was also retained (Supplementary Dataset **S2**)  S2
Genes (78): SLC2A1, GFUS, MGAT2, PGM1, UGDH, MLEC, MGAT5B, GALNT2, ALG6, B4GALT2, SLC35C1, PMM1, GALNT16, MAN2A1, SLC35D1, GMPPA, GALT, MGAT1, MGAT5, TUSC3, ALG14, ALG3, ALG2, B3GALT1, GNPNAT1, C1GALT1C1, OSTC, DAD1, GCNT2, B4GALT4, SLC35A4, EDEM2, MPI, EDEM1, GALE, SLC5A9, MAN1A1, GMPPB, ALG1, ALG11, GMDS, EDEM3, UXS1, GALNT1, ALG13, B3GALT5, GPI, ALG9, SLC35A3, STT3B, GCK, SLC35A1, B3GNT6, UGP2, PGM3, B4GALT1, MOGS, GALNT10, GNPDA2, B4GALT5, FUT8, RPN1, GALNT12, UAP1, SLC2A3, PGM2, ALG10, KRTCAP2, SLC5A1, ALG12, SLC35B1, MAN1B1, RPN2, GALNT13, MAN2A2, C1GALT1, GCNT3, ALG8
